Paper: PMC9315513
Gene lists read by software from the paper's tables and supplementary files (Rummagene). Names were converted to human gene symbols, whatever the organism studied; row order is not kept.

Column: cancers-14-03523.nxml--5_Gene
Caption: TMEM263::CD47,INPP5A::SETD7 and 6 intra-chromosomal events involving distant genes (NUP214::ABL1, MAEA::CTBP1, ZC3H12D::RP11-445F6.2, MAML2::FAT3, MNT::CLUH, TSKS::ARRDC2) (**Table 4**)  Fusions identified in our ALL cohortFBXW2HLA-BPOM121CDICER1ZNF836STAMBPL1SMPD2ATG4BCD47SETD7RP11-445F6.2ABL1FAT3CLUHARRDC2CTBP1
Genes (15): ZNF444, DCAF8, NUP214, MAEA, PAX5, NFX1, TMEM263, DMD, IK, MAML2, SLFNL1, ZC3H12D, MNT, TSKS, INPP5A

Column: cancers-14-03523.nxml--3_Gene
Genes (15): DICER1, FBXW2, ARRDC2, CLUH, CTBP1, HLA-B, CD47, ATG4B, ZNF836, POM121C, STAMBPL1, SETD7, ABL1, FAT3, SMPD2
